Paper: PMC6176607
Gene lists read by software from the paper's tables and supplementary files (Rummagene). Names were converted to human gene symbols, whatever the organism studied; row order is not kept.

Column: pnas.1811866115.sd03.xlsx-Sheet1-Data_Set_S3_related_to_Figure_5_and_Supplementary_Figure_6
Genes (88): ADM, APOL1, B3GNT7, BCL3, BIRC3, BNIP5, C2CD4A, C2CD4B, CASP10, CCL2, CCL20, CEACAM1, CEBPD, CFB, CFI, CLIC5, CSF1, CSF3, CXCL1, CXCL10, CXCL2, CXCL3, CXCL5, CXCL6, DAPP1, DMBT1, DUOXA1, DUOXA2, FGA, FGB, HTRA1, ICAM1, IER3, IFI6, IFITM1, IFITM2, IFITM3, IL15RA, IL17C, IL1A, IL1B, IL1RAP, IRF1, JUNB, KRT6B, LCN2, LRG1, MAFF, MAP3K8, MMP7, MUC1, MUC4, NAMPT, NCOA7, NFKBIA, NFKBIZ, NOS2, NXPE1, OR2I1, PARP9, PID1, PLA2G2A, PSMB9, PTGS2, REG1B, REG3A, RND1, RNF183, S100A9, SAA2, SBNO2, SERPINA3, SOCS1, SOCS3, TCN1, TGM2, TIFA, TMC5, TNF, TNFAIP2, TNFAIP3, TRIM15, TRIM40, TRIM69, TRNP1, UNC5CL, VWA1, ZC3H12A

Column: pnas.1811866115.sd03.xlsx-Sheet1-Unnamed_1
Genes (88): ADM, APOL1, B3GNT7, BCL3, BIRC3, C2CD4A, C2CD4B, CASP10, CCL2, CCL20, CEACAM1, CEBPD, CFB, CFI, CLIC5, CSF1, CSF3, CXCL1, CXCL10, CXCL2, CXCL3, CXCL5, CXCL6, DAPP1, DMBT1, DUOXA1, DUOXA2, FGA, FGB, HTRA1, ICAM1, IER3, IFI6, IFITM1, IFITM2, IFITM3, IL15RA, IL17C, IL1A, IL1B, IL1RAP, IRF1, JUNB, KRT6B, LCN2, LRG1, MAFF, MAP3K8, MMP7, MUC1, MUC4, NAMPT, NCOA7, NFKBIA, NFKBIZ, NOS2, NXPE1, OR2I1, PARP9, PID1, PLA2G2A, PSMB9, PTGS2, REG1B, REG3A, RND1, RNF183, S100A9, SAA2, SBNO2, SERPINA3, SOCS1, SOCS3, SOD2, TCN1, TGM2, TIFA, TMC5, TNF, TNFAIP2, TNFAIP3, TRIM15, TRIM40, TRIM69, TRNP1, UNC5CL, VWA1, ZC3H12A

Column: pnas.1811866115.sd01.xlsx-Data_Set_S1-Data_Set_S1_related_to_Figure_2; pnas.1811866115.sd01.xlsx-Data_Set_S1-Unnamed_1
Genes (44): APOL1, B3GNT7, CASP10, CD55, CEACAM1, CEBPD, CFB, CFI, CLIC5, DMBT1, DUOXA1, DUOXA2, FGA, FGB, HTRA1, IFI16, IFITM1, IFITM2, IFITM3, IL1RAP, IRF1, LCN2, MUC1, MUC4, NLRC5, NXPE1, PARP9, PLA2G2A, PSMB9, REG1A, REG1B, REG3A, RNF183, SERPINA3, SOCS1, SOCS3, TCN1, TGM2, TIFA, TMC5, TRIM15, TRIM40, TRNP1, UNC5CL
